Paper: PMC8183928
Gene lists read by software from the paper's tables and supplementary files (Rummagene). Names were converted to human gene symbols, whatever the organism studied; row order is not kept.

Column: JCLA-35-e23784-s001.docx-0-Symbol
Caption: were determined using a PCR array. The whole results were listed in the Table **S1**  Table S1  Click here for additional data file
Genes (89): ACTB, AKT1, AMBRA1, APP, ATG10, ATG12, ATG16L1, ATG16L2, ATG3, ATG4A, ATG4B, ATG4C, ATG4D, ATG5, ATG7, ATG9A, ATG9B, B2M, BAD, BAK1, BAX, BCL2, BCL2L1, BECN1, BID, BNIP3, CASP3, CASP8, CDKN1B, CDKN2A, CLN3, CTSB, CTSD, CTSS, CXCR4, DAPK1, DRAM1, DRAM2, EIF2AK3, EIF4G1, ESR1, FADD, FAS, GAA, GABARAP, GABARAPL1, GABARAPL2, GAPDH, HDAC1, HDAC6, HGS, HPRT1, HSP90AA1, HSPA8, HTT, IFNG, IGF1, INS, IRGM, LAMP1, MAP1LC3A, MAP1LC3B, MAPK14, MAPK8, MTOR, NFKB1, NPC1, PIK3C3, PIK3CG, PIK3R4, PRKAA1, PTEN, RAB24, RB1, RGS19, RPLP0, RPS6KB1, SNCA, SQSTM1, TGFB1, TGM2, TMEM74, TNF, TNFSF10, TP53, ULK1, ULK2, UVRAG, WIPI1
